Paper: PMC9611573
Source: Rummagene, which extracts columns of genes from supplementary tables. Genes are given as human symbols even where the study used another organism, and not in the table's order.

Column: vetsci-09-00539.nxml--Gene
Caption: actin. The nucleotide sequences of the primers used in this study are shown in **Table 1**  Nucleotide sequences of primers used in real-time PCRANPBNPAT1RAT2RACEACE2β-actin
Genes (5): NPPA, NPPB, ACE, AGTR1, ACE2
